Gene lists read by software from the paper's tables and supplementary files (Rummagene). Names were converted to human gene symbols, whatever the organism studied; row order is not kept.

Genes (5): TBXAS1, CYP7A1, PPIF, CYP17A1, PTGIS
Column: ncomms2192-s1.pdf-22-Family
Caption: Supplementary InformationSupplementary Figures S1-S7 and Supplementary Tables S1-S15

Genes (7): CYP51A1, CYP24A1, CYP26A1, CYP21A2, CYP27A1, CYP46A1, CYP19A1
Column: ncomms2192-s1.pdf-23-Unnamed_0
Caption: Supplementary InformationSupplementary Figures S1-S7 and Supplementary Tables S1-S15

Paper: PMC3514880
